Paper: PMC12518978
Source: Rummagene, which extracts columns of genes from supplementary tables. Genes are given as human symbols even where the study used another organism, and not in the table's order.

Column: v1.xml-Table_2-State
Genes (9): SP1 SP2 SP3 SP4 SP5 SP6 SP7 SP8 SP9
